Paper: PMC7806471
Source: Rummagene, which extracts columns of genes from supplementary tables. Genes are given as human symbols even where the study used another organism, and not in the table's order.

Column: thnov11p2581.nxml--m
Caption: Table **1**  Roles of m6A Regulators in CRCWriterMETTL3METTL14WTAPRBM15ZC3H13KIAA1429ZCCHC4ReadersYTHDC1YTHDC2YTHDF1YTHDF3IGF2BP2HNRNPCRBRPErasersFTOALKBH5
Genes (15): ALKBH5, FTO, HNRNPC, IGF2BP2, METTL14, METTL3, RBM15, VIRMA, WTAP, YTHDC1, YTHDC2, YTHDF1, YTHDF3, ZC3H13, ZCCHC4
